Paper: PMC6351774
Gene lists read by software from the paper's tables and supplementary files (Rummagene). Names were converted to human gene symbols, whatever the organism studied; row order is not kept.

Column: awy330.nxml--Category
Caption: 2, and 3 (Fig. 2B). An upregulation of neurofilament heavy polypeptide (NEFH) was detected (**Table 1**)  Selected enriched gene sets obtained with Reactome analysis that included terms related to axon-related proteins, synapses, and potassium channelsNEFHDownNRXN1UpKCNA3
Genes (29): KCNC1, UNC5A, NCAN, KCND2, KCNF1, KCNN4, RGMA, KCNK3, KCNG1, SYT7, KCNN2, STXBP1, SYT9, NRXN2, SYCP2, KCNJ10, KCNQ3, SNAP91, SYT13, VAMP8, BSN, RIMS4, KCNC4, PLP1, NRXN3, KCNA5, KCNN1, STMN2, SYT11
